Paper: PMC12466242 (part 1 of 2)
Source: Rummagene, which extracts columns of genes from supplementary tables. Genes are given as human symbols even where the study used another organism, and not in the table's order.

Column: mmc5.xlsx-STEM_profiles_LB-Unnamed_10
Genes (2073): AACS, AASDH, AATF, ABCA1, ABCA5, ABCB10, ABCB7, ABCC4, ABCC8, ABCD3, ABCG1, ABCG2, ABCG4, ABHD2, ABI3, ABLIM1, ABTB3, ACAT2, ACER3, ACO2, ACOX3, ACP5, ACSBG1, ACSF2, ACSL1, ACSS1, ACTN2, ACTN4, ACVR1C, ACVRL1, ACYP1, ADA, ADAM23, ADAM33, ADAMTS12, ADAMTS14, ADAMTS15, ADAMTS17, ADAMTS19, ADAMTS3, ADAMTS5, ADAMTS9, ADD3, ADGRA1, ADGRD1, ADGRG1, ADGRG5, ADGRL3, ADH1C, ADIPOQ, ADK, ADORA1, ADRA2A, ADRA2C, ADSL, ADTRP, AEBP1, AFAP1L1, AFAP1L2, AFF3, AFF4, AGL, AGO3, AGO4, AGTR2, AHCTF1, AHCYL2, AHSA1, AIFM1, AK1, AK2, AKAP19, AKAP6, AKAP7, AKR1A1, AKR1B10, ALAD, ALDH18A1, ALDH1A2, ALDH1A3, ALDH1L2, ALDH6A1, ALDOB, ALPL, ALS2, AMER1, AMIGO1, AMOTL1, AMOTL2, AMPD3, AMY2A, ANAPC1, ANGEL1, ANGPT4, ANGPTL1, ANK3, ANKFY1, ANKIB1, ANKRD27, ANKRD33B, ANKRD50, ANKRD52, ANKS1A, ANO5, ANO6, ANOS1, ANPEP, AP1B1, AP1S2, AP2M1, AP3B1, AP3M2, APBB3, APLN, APPL2, AQP5, AR, ARAP3, AREL1, ARFGEF2, ARFGEF3, ARHGAP24, ARHGAP40, ARHGEF10L, ARHGEF11, ARHGEF12, ARHGEF17, ARHGEF28, ARID1B, ARID3A, ARID5B, ARL4C, ARL9, ARPC1B, ARRDC2, ARSA, ARSK, ARVCF, ASB14, ASH1L, ASIC1, ASIC2, ASIC4, ASNS, ASPNAT, ASTN2, ASXL2, ASXL3, ATAD2, ATAD2B, ATF3, ATF4, ATG2B, ATP11C, ATP13A3, ATP1B3, ATP6AP1, ATP6AP2, ATP6V0B, ATP6V0C, ATP6V0D2, ATP6V1A, ATP6V1B2, ATP6V1C1, ATP6V1C2, ATP6V1E1, ATP6V1G1, ATP6V1G3, ATP6V1H, ATP7A, ATP8A1, ATP8A2, ATP8B2, ATP9A, ATPSCKMT, ATXN2, ATXN3L, ATXN7, AVEN, B3GNT7, B4GALNT3, B4GALT4, B4GALT6, BAG3, BAK1, BAMBI, BANK1, BARD1, BARX1, BARX2, BATF, BBS7, BCL2L14, BCO2, BCR, BDH2, BDKRB2, BEAN1, BEND5, BEST3, BFSP1, BGLAP, BHLHA15, BIRC3, BIRC5, BLMH, BLOC1S5, BMP2K, BMP4, BMP6, BMP7, BMPR1A, BMPR2, BNIP2, BOC, BPGM, BPNT2, BRD2, BRD3, BRF1, BRINP1, BROX, BRWD3, BSG, BST1, BTAF1, BTBD7, BUB1B, BUD31, C10orf71, C12orf75, C15orf62, C1QB, C1QC, C1orf198, C1orf21, C1orf216, C2CD2, C2CD2L, C6orf132, CA10, CA12, CA4, CA8, CABIN1, CACNA2D1, CAMSAP2, CAPN11, CAPN7, CAPZB, CARD10, CARF, CARMIL2, CARS2, CAVIN1, CBX7, CCDC112, CCDC134, CCDC80, CCN1, CCN4, CCNA2, CCNB1, CCND3, CCNF, CCNI, CCNI2, CCNY, CCP110, CCR10, CCT2, CCT4, CD109, CD200, CD24, CD248, CD276, CD34, CD36, CD38, CD40, CD5, CD63, CD74, CD8B2, CDC20, CDC34, CDC42EP3, CDC42EP4, CDH11, CDH2, CDH20, CDK1, CDK17, CDK18, CDK5R1, CDK8, CDKN2A, CDKN3, CDO1, CDS1, CDS2, CDYL2, CEBPB, CELSR2, CENPO, CENPS, CENPT, CEP164, CEP192, CEP63, CEP85L, CERCAM, CERK, CETN1, CETP, CFAP20DC, CFAP36, CFD, CHADL, CHAMP1, CHCHD1, CHGA, CHIA, CHIC2, CHL1, CHMP4C, CHRDL1, CHRM3, CHRNA5, CHRNA7, CHST11, CHST6, CHST7, CHST9, CIAO2A, CIAPIN1, CIBAR1, CIDEA, CIDEC, CILP, CILP2, CIT, CITED2, CIZ1, CKAP5, CKB, CLASP1, CLCN3, CLCN7, CLDN18, CLEC16A, CLEC3B, CLN6, CMAS, CMTM4, CMTR1, CMTR2, CNKSR2, CNNM1, CNOT1, CNOT12, CNOT6L, CNRIP1, CNST, CNTFR, CNTNAP1, CNTNAP5, COL13A1, COL14A1, COL1A1, COL1A2, COL20A1, COL22A1, COL5A1, COL5A2, COL6A1, COL6A2, COL8A1, COLEC10, COLEC11, COLEC12, COPG1, COPS7A, CORO1C, CORO6, CPE, CPEB4, CPN1, CPNE8, CPXM1, CPZ, CRACD, CRAMP1, CREB1, CREB3L1, CREB3L2, CREB3L3, CREBRF, CRELD1, CRHR1, CRPPA, CRTAC1, CRTAM, CRTAP, CRYBA1, CRYL1, CSAD, CSK, CSRP2, CST3, CSTPP1, CTDSPL, CTH, CTHRC1, CTLA4, CTNNA2, CTNNBIP1, CTSA, CTSB, CTSC, CTSD, CTSK, CTSO, CTSS, CTSV, CTTN, CTTNBP2, CTTNBP2NL, CUBN, CUEDC2, CUL4B, CUL5, CUX2, CXADR, CXCL13, CXCR5, CYB561A3, CYBB, CYLD, CYP26B1, CYP51A1, CYTH3, DAAM2, DAB2IP, DAGLA, DAP, DAPK1, DBT, DCAF1, DCBLD1, DCLK1, DCN, DCP2, DCSTAMP, DCUN1D3, DDC, DDIT4, DDR1, DDR2, DDTL, DDX17, DDX3X, DDX46, DDX6, DEFB4A, DEGS2, DENND11, DENND1B, DENND2B, DENND4A, DENND5A, DENND5B, DGAT2, DGCR8, DGKD, DGKI, DGKQ, DGUOK, DHCR24, DHCR7, DHDH, DHH, DHX29, DHX40, DICER1, DIP2A, DIP2B, DIPK2B, DIXDC1, DKK1, DLC1, DLL4, DLX3, DLX5, DLX6, DMBX1, DMD, DMP1, DNAAF1, DNAAF10, DNAAF2, DNAAF9, DNAJA1, DNAJA4, DNAJB2, DNAJC13, DNAJC6, DNMBP, DNMT3A, DOCK11, DOLPP1, DONSON, DOT1L, DPM1, DPY30, DPYSL3, DPYSL4, DRC7, DRD3, DRD4, DRD5, DSG2, DST, DTL, DTNA, DTX1, DTX4, DUSP14, DUSP5, DUSP8, DYNC1I2, DYNC2H1, DYNLT3, DYRK1A, DYRK2, E2F7, EAF2, EBF1, EBF4, ECE1, ECH1, ECM2, ECPAS, ECRG4, EDA2R, EDC3, EDF1, EDIL3, EEF2K, EFEMP1, EFR3B, EGFL7, EGFLAM, EGFR, EHD3, EIF4EBP2, EIF4G3, ELFN1, ELK4, ELMO1, ELMO3, EMID1, EMP2, ENG, ENHO, ENPEP, ENPP4, EOMES, EP300, EP400, EPAS1, EPB41L1, EPB41L3, EPB41L5, EPHB1, EPHX4, EPS15L1, EPX, ERAP1, ERBB2, ERBB4, ERC1, ERH, ERN2, ERO1A, ESCO2, ESRRG, ESYT2, ETV7, EVC, EXOC6B, EXT1, EZR, F13A1, F8, FABP3, FABP4, FAIM2, FAM120A, FAM124A, FAM13B, FAM167A, FAM168B, FAM181B, FAM184A, FAM185A, FAM20A, FAM20C, FAM234A, FAM43A, FAM53B, FAM89A, FANCA, FAP, FAR2, FARP2, FAT1, FAT2, FAT3, FAXC, FBP1, FBXL18, FBXL4, FBXO30, FBXO31, FBXW7, FDFT1, FDPS, FDXR, FERRY3, FGD6, FGF1, FGF18, FGF22, FGFR1, FGFR2, FGFR3, FGFR4, FHIP2A, FHL3, FICD, FIG4, FKBP15, FKBP1B, FKBP3, FKBP5, FKBP9, FLNB, FLVCR2, FMNL2, FMNL3, FNBP1L, FNDC1, FNIP1, FOCAD, FOXC1, FOXC2, FOXG1, FOXN3, FOXO6, FOXP4, FREM1, FRMD4A, FRS2, FRS3, FRYL, FRZB, FSD1L, FST, FTO, FXYD6, FYCO1, FZD4, FZD6, FZD7, G0S2, GAB1, GABBR2, GABRA3, GADD45A, GALNS, GALNT10, GALNT15, GALNT17, GALNT3, GALR3, GAPVD1, GAREM1, GAS2L3, GAS7, GASK1B, GATA6, GBF1, GBGT1, GCG, GCGR, GCH1, GCLM, GCN1, GCNT1, GCNT4, GCNT7, GDA, GDPD5, GFI1, GFOD1, GFRA2, GFRA4, GHDC, GIT1, GJA1, GJB1, GLA, GLI1, GLI2, GLIS1, GLO1, GLTP, GLUL, GMNN, GNA12, GNAI1, GNAO1, GNAQ, GNAZ, GNE, GNPDA1, GNS, GOLGA3, GOLM1, GOT1, GOT2, GPAM, GPAT3, GPATCH2L, GPC3, GPC4, GPC6, GPD1, GPR107, GPR142, GPR149, GPR183, GPR34, GPR37, GPR68, GPRC5C, GPX1, GPX7, GRAMD1B, GRAMD2B, GREB1, GREB1L, GRHPR, GRIA1, GRIK1, GRIN3A, GRK5, GRM3, GRM4, GSTM3, GTF3C4, GUCY1B1, GUSB, GXYLT2, GYS1, GZF1, H3-5, H6PD, HACD1, HAGH, HAVCR1, HBA1, HCFC2, HCN2, HDAC4, HDAC7, HDC, HDGF, HDX, HEATR5A, HEATR5B, HECA, HECTD4, HEG1, HELZ, HELZ2, HEMK2, HERC1, HERPUD1, HEXA, HEXIM1, HHIP, HHLA2, HIPK1, HLCS, HMCES, HMCN1, HMGB2, HMGCR, HMGCS1, HMOX1, HOMER1, HOMER2, HOOK1, HOOK2, HOPX, HOXA10, HOXB2, HOXB4, HPF1, HS3ST5, HS6ST1, HSD17B7, HSPA12A, HSPA2, HSPA8, HSPD1, HSPG2, HSPH1, HTR2A, HTR2B, HTRA3, HTT, HUNK, HYAL1, HYAL2, ICA1, ID1, IDE, IDH2, IFFO1, IFI30, IFI6, IGDCC3, IGDCC4, IGF2R, IGFALS, IGFBP4, IGSF11, IGSF21, IHH, IKZF1, IKZF2, IL10RA, IL11RA, IL13RA2, IL20RA, IL21R, IL22RA2, IL2RB, IL2RG, IL31RA, IL33R, ILDR1, ILDR2, IMP3, IMPA1, ING5, INKA2, INO80C, INO80D, INPP4B, INPPL1, INSIG1, INTS9, IPMK, IPO13, IPO5, IRF8, IRX3, IRX5, ISG20, ISOC2, ITGA11, ITGA2, ITGA3, ITGB6, ITIH5, ITPKA, ITPKB, ITPRIPL2, ITSN2, JADE1, JAGN1, JAK1, JAK2, JCHAIN, JMY, JPH1, JUN, KANK1, KANK4, KAT6A, KATNIP, KAZALD1, KCNAB1, KCNE3, KCNH2, KCNH4, KCNK1, KCNK12, KCNK5, KCNMB1, KCNQ4, KCNQ5, KCNT2, KDELR3, KDF1, KDM3B, KDM4A, KDM4B, KDM5A, KDM7A, KHDRBS3, KIAA0232, KIAA0825, KIAA1549L, KIAA1755, KIF11, KIF13B, KIF14, KIF1A, KIF1B, KIF4B, KIF9, KIFC3, KLF15, KLF5, KLF7, KLF9, KLHL14, KLHL17, KLHL24, KLHL25, KLHL5, KPNA2, KPNB1, L3HYPDH, LAG3, LAMB2, LAMB3, LAP3, LAPTM4A, LARP4, LARP4B, LARP6, LAT2, LATS1, LBR, LCAT, LCK, LECT2, LFNG, LGALS2, LGALS3, LGALSL, LGMN, LGR4, LHFPL3, LHFPL5, LIFR, LIMS2, LIN54, LINGO1, LIPC, LIPG, LMBR1, LMBRD2, LMLN, LMO1, LMO7, LONRF3, LPAR1, LPAR2, LPAR3, LPAR5, LPCAT1, LPCAT3, LPIN1, LPIN2, LRCH2, LRIG2, LRP12, LRP3, LRP4, LRP6, LRRC1, LRRC15, LRRC17, LRRC8C, LRTM2, LSAMP, LSM10, LSS, LTBP2, LUM, LUZP2, LVRN, LY6E, LY75, LYSMD2, LYZ, LZTFL1, LZTS2, LZTS3, M6PR, MAB21L2, MAD2L1BP, MAFG, MAGOH, MAMDC2, MAN1B1, MANSC1, MAP1A, MAP1B, MAP2, MAP2K6, MAP2K7, MAP3K1, MAP3K12, MAP3K13, MAP3K21, MAP3K3, MAPK14, MAPK8, MAPK8IP1, MAPK9, MAPKAPK3, MAPKBP1, MAPT, MARK1, MAST4, MATK, MATN2, MATN3, MBD5, MBNL1, MBOAT2, MBTD1, MBTPS2, MCAM, MCCC1, MCCC2, MCM2, MCM6, MCMBP, MCOLN2, MCRIP2, MDH2, MDK, MDM2, MDM4, ME1, MECOM, MED13L, MED14, MED23, MEGF10, MEOX1, MEOX2, MEP1B, MEPE, MERTK, MET, METRNL, METTL24, MFF, MFN2, MGA, MGAT4A, MGAT4C, MGAT5, MGST2, MIB1, MICAL3, MICALL1, MID1, MIDEAS, MIF, MINPP1, MIOS, MITF, MLNR, MLXIP, MMAB, MMD2, MME, MMP10, MMP11, MMP16, MMP28, MMP9, MOB2, MOGS, MON2, MORN4, MOXD1, MPP1, MPPED2, MPZL1, MRAP2, MRC2, MROH1, MRPL18, MRPL39, MRPL43, MRPL47, MRPS25, MSLN, MSMO1, MST1, MT-ATP6, MT-ATP8, MT-CO3, MT-CYB, MT-ND1, MT-ND3, MT-ND4L, MT-ND5, MT-ND6, MT4, MTF1, MTFR1L, MTFR2, MTHFD1, MTMR3, MTOR, MTR, MVD, MXD1, MXRA8, MYBL1, MYBL2, MYCL, MYL3, MYO18A, MYO18B, MYO1B, MYO1C, MYO1E, MYO5A, MYO6, MYOZ1, NAALAD2, NAGA, NAGLU, NAT10, NAV3, NBEAL1, NCALD, NCAM1, NCAPD2, NCAPH, NCF2, NCKAP1, NCKAP1L, NCOA2, NCOA3, NCOA6, NCOR2, NDFIP1, NDRG4, NDST1, NDUFB1, NEBL, NECTIN4, NEFH, NEFL, NEGR1, NEIL1, NEK2, NELL2, NET1, NEU3, NEURL1, NF1, NFASC, NFAT5, NFATC1, NFATC2, NFKB2, NFX1, NFXL1, NHERF2, NHLH1, NHLRC2, NHLRC3, NIBAN2, NICOL1, NINJ1, NIPA1, NKX6-1, NLGN3, NLRC5, NLRX1, NMNAT1, NMRK2, NOG, NOL4L, NOL6, NOP2, NOTUM, NOX4, NPC1, NPC2, NPNT, NPR3, NPTN, NPTX2, NR1D2, NR2C2AP, NR2F1, NR2F2, NR2F6, NR3C1, NR4A1, NR4A3, NR6A1, NRBP2, NRK, NSD3, NSDHL, NSMCE2, NT5C2, NT5DC1, NTN1, NTN3, NTNG2, NTRK3, NUAK2, NUCB2, NUCKS1, NUDT1, NUP155, NUP205, NUP210, NUP42, NWD1, NYAP2, ODC1, OGDH, OGFRL1, OLFM1, OLFM2, OLFML2A, OMD, OPHN1, OPTC, ORC6, ORMDL3, OSBPL3, OSBPL5, OSCP1, OSTM1, OTUD3, OXR1, P2RX4, P2RY13, P2RY6, P3H1, P3H3, P4HA3, PABPC1, PABPC1L, PACSIN1, PALD1, PALM, PALMD, PALS2, PAN3, PANX3, PAPLN, PAQR8, PARP3, PARP8, PARPBP, PASK, PATJ, PBX1, PCBD1, PCDH8, PCGF5, PCK2, PCNA, PCNX1, PCNX2, PCOLCE, PCOLCE2, PCSK5, PCSK6, PCYOX1, PCYOX1L, PDCD11, PDE1C, PDE9A, PDGFC, PDHA2, PDIA6, PDK3, PDK4, PDLIM1, PDLIM5, PDPK1, PDS5A, PDZD2, PDZK1IP1, PEAK1, PELO, PES1, PEX11B, PEX2, PFKFB4, PGAP1, PGD, PGF, PGGT1B, PGK2, PGM2L1, PGR, PHC3, PHEX, PHF19, PHLDB1, PHLPP2, PI4KA, PIANP, PIAS1, PICALM, PIEZO2, PIGC, PIK3C2G, PIK3CA, PIK3CD, PIK3R1, PIK3R6, PIKFYVE, PITRM1, PKN2, PKNOX1, PKNOX2, PKP2, PLA1A, PLA2R1, PLAC9, PLAU, PLBD1, PLCG1, PLCG2, PLCXD2, PLEKHA5, PLEKHA8, PLEKHF1, PLEKHH2, PLEKHM1, PLEKHM2, PLEKHM3, PLEKHN1, PLIN1, PLIN4, PLK2, PLOD2, PLPP1, PLPP7, PLPPR1, PLPPR4, PLPPR5, PLSCR1, PLTP, PLXDC1, PLXDC2, PLXNA2, PLXNB2, PLXNB3, PM20D1, PNPLA3, PNPLA4, POGLUT2, POLR3A, POMGNT1, PON1, POSTN, PPA1, PPFIA2, PPFIBP1, PPFIBP2, PPIH, PPIL3, PPIL4, PPL, PPM1A, PPM1F, PPM1J, PPP1R17, PPP1R9B, PPP4R4, PRAG1, PRDM10, PRDM15, PRDM16, PRDM5, PRDX1, PREX2, PRKAG2, PRKCE, PRKCSH, PROK2, PRPF40A, PRPF8, PRPH, PRPSAP2, PRR7, PRRC2B, PRXL2A, PSD2, PSMA1, PSMB1, PSMB2, PSME4, PTCH2, PTGER3, PTGES, PTGR1, PTHLH, PTK7, PTN, PTPN11, PTPN14, PTPN22, PTPN7, PTPRB, PTPRJ, PTPRK, PTPRS, PTPRU, PTTG2, PXYLP1, PYGB, PYROXD2, QPCT, QSER1, QSOX1, RAB11FIP2, RAB11FIP3, RAB11FIP4, RAB26, RAB33B, RAB3B, RAB4A, RAB5A, RABGAP1, RABGAP1L, RACGAP1, RAD21L1, RAD51, RAD54L, RAI14, RAI2, RALGAPB, RALGPS2, RALY, RAMP1, RAMP3, RAN, RAP2A, RAPGEF4, RAPH1, RARB, RARG, RARRES1, RASA2, RASA4B, RASAL1, RASD1, RASGEF1B, RASGEF1C, RASGRF1, RASIP1, RASL10B, RASL11A, RASL11B, RASSF3, RAVER2, RAX, RBFOX2, RBL2, RBM11, RBM33, RBM38, RBM47, RBPJ, RC3H1, RC3H2, RCAN3, RCOR1, RCSD1, RERG, RERGL, RET, RFWD3, RFX7, RGL1, RGS1, RGS11, RGS16, RGS2, RGS3, RGS4, RGS5, RHBG, RHEB, RHOBTB1, RHOC, RHOU, RIC1, RICTOR, RIDA, RIF1, RIMKLB, RIMS4, RNASE6, RNASEK, RNASET2, RND3, RNF122, RNF144B, RNF213, RNPEP, RO60, ROBO1, ROBO2, ROR1, RPA3, RPL14, RPL17, RPL21, RPL29, RPL6, RPL7, RPL9, RPS3A, RPS6KA6, RRAD, RRM1, RSBN1, RSBN1L, RSL24D1, RSPO3, RTKN, RUNDC1, RUNDC3A, RUNDC3B, RUNX1T1, RUNX2, RUSC2, RUVBL1, RXRG, RYR3, S100A12, S100A4, S100A6, S1PR2, S1PR3, SACK1H, SAMD11, SAMD14, SAMD4A, SAMD8, SANBR, SAP30, SATB2, SBF1, SBF2, SBK1, SC5D, SCAF8, SCAMP1, SCN8A, SCN9A, SCRN1, SCRN2, SDC4, SDF2, SDK2, SDSL, SEC11C, SEC16A, SEC23IP, SECISBP2L, SELENOK, SELENOO, SEMA3C, SEMA4B, SEMA4C, SEMA4G, SEMA5A, SEMA5B, SEMA6C, SEMA6D, SEPTIN8, SERBP1, SERPINF1, SERPINF2, SERPINI1, SERTM1, SESTD1, SETD1A, SETD6, SF3B3, SFMBT1, SFPQ, SFRP2, SGCD, SGCE, SGCG, SGK3, SGMS2, SH2D4A, SH3BGRL2, SH3BP5, SH3PXD2B, SH3RF3, SHANK2, SHH, SHISA2, SHISA4, SHMT1, SHOX, SHOX2, SHPRH, SHTN1, SIDT1, SIGMAR1, SIN3B, SIPA1, SIX4, SKA3, SKIC3, SLAMF1, SLC10A4, SLC12A2, SLC12A7, SLC13A5, SLC15A1, SLC15A2, SLC17A5, SLC17A9, SLC18A1, SLC19A1, SLC1A2, SLC20A1, SLC22A15, SLC23A2, SLC25A17, SLC25A21, SLC25A22, SLC25A29, SLC25A48, SLC25A5, SLC25A6, SLC26A11, SLC26A2, SLC26A7, SLC27A4, SLC29A1, SLC29A4, SLC2A1, SLC2A10, SLC2A12, SLC2A13, SLC2A6, SLC30A10, SLC30A9, SLC32A1, SLC35E4, SLC35G1, SLC37A2, SLC38A1, SLC38A6, SLC38A7, SLC39A11, SLC39A13, SLC39A14, SLC39A6, SLC41A2, SLC45A3, SLC45A4, SLC48A1, SLC4A1, SLC4A11, SLC4A2, SLC4A4, SLC4A5, SLC4A8, SLC60A2, SLC66A1, SLC6A13, SLC6A4, SLC6A6, SLC7A5, SLC8A3, SLC9A1, SLCO2A1, SLCO2B1, SLF2, SLIRP, SLIT1, SLITRK2, SLITRK3, SLX4, SMARCA1, SMARCA2, SMG1, SMIM3, SMIM5, SMO, SMOC1, SMOX, SMPD1, SMPD3, SMUG1, SMURF1, SNAI1, SNED1, SNRK, SNRNP27, SNTA1, SNX10, SNX13, SNX4, SNX5, SNX7, SNX9, SOD1, SORBS2, SORT1, SOST, SOX13, SOX18, SOX4, SP4, SP7, SPAG9, SPAM1, SPARC, SPATS2L, SPECC1L, SPG11, SPIC, SPNS3, SPOCK1, SPON2, SPP1, SPR, SPRY4, SPTSSA, SPTY2D1, SQLE, SRA1, SRC, SRD5A2, SREBF1, SREBF2, SRF, SRGAP1, SRL, SRPX2, SSBP2, SSBP4, ST18, ST3GAL5, ST6GALNAC3, ST6GALNAC4, ST8SIA1, ST8SIA6, STAB1, STAB2, STAG2, STARD13, STARD3NL, STARD4, STC1, STC2, STEAP3, STING1, STK17A, STK32C, STOML1, STOX2, STRA8, STRADB, STX1A, STX7, STXBP6, SUCNR1, SUCO, SUGP2, SULF2, SULT1B1, SUMO1, SUPT6H, SUSD1, SUSD3, SUSD4, SUSD6, SYNDIG1, SYNGR2, SYNPO2L, SYNRG, SYP, SYT11, SYT14, SYT17, SYT4, SYT8, TAB3, TACC1, TADA1, TAF5L, TAFA2, TAFA5, TAGLN, TAGLN3, TAL1, TAOK1, TASOR2, TBC1D1, TBC1D13, TBC1D4, TBC1D8B, TBL1XR1, TBX2, TBXT, TCEA3, TCF3, TCF7L2, TCIRG1, TCN2, TCTN1, TDRP, TEAD4, TECPR2, TEK, TENT5C, TESK1, TESK2, TET2, TEX264, TFPI, TFPI2, TFRC, TGFB1I1, TGFB3, TGFBRAP1, TGM4, THNSL2, THOP1, THRSP, THSD4, TIAM1, TICRR, TIMP2, TINAGL1, TK1, TKT, TLCD1, TLCD5, TM2D3, TM4SF18, TM4SF19, TMC7, TMEM108, TMEM117, TMEM132B, TMEM144, TMEM150C, TMEM183A, TMEM184B, TMEM200B, TMEM229B, TMEM263, TMEM268, TMEM41B, TMEM45A, TMEM47, TMEM63B, TMEM63C, TMEM71, TMEM86A, TMSB4X, TMTC1, TMTC2, TNFAIP6, TNFRSF11B, TNFRSF13C, TNFRSF19, TNFRSF1A, TNFSF10, TNIP1, TNKS, TNKS2, TNNC1, TNPO1, TNRC6A, TNRC6C, TNS4, TOM1L1, TOP2A, TOR3A, TOR4A, TP53BP1, TP53INP1, TPD52L1, TPH1, TPMT, TPP1, TPPP, TPST1, TPT1, TPX2, TRADD, TRAF2, TRAF4, TRAK1, TRAPPC9, TRHDE, TRIM2, TRIM3, TRIM36, TRIM41, TRIM54, TRIM59, TRIP12, TRMT11, TRPC3, TRPV2, TRPV4, TRRAP, TSC22D4, TSHR, TSKU, TSPAN32, TSPAN4, TSPAN8, TSPO2, TSTD2, TTBK1, TTC28, TTC9, TTR, TTYH2, TUBA3E, TUBB3, TUBB4B, TWF1, TWF2, TWSG1, UACA, UBAC1, UBAP1, UBASH3B, UBE2G2, UBE2I, UBE2T, UBN2, UBR5, UBXN2B, UBXN7, UGGT2, UHRF1, UNC13B, UNC5B, UNC5C, UNC93B1, UNG, UPK1B, UPP1, UQCRQ, USB1, USF3, USP14, USP18, USP24, USP3, USP31, USP36, USP38, USP53, USP7, UVRAG, VAC14, VANGL1, VANGL2, VAPA, VASH2, VASN, VCL, VCPIP1, VDR, VGLL3, VILL, VIRMA, VIT, VLDLR, VMA21, VPS13D, VPS41, VSIG4, VSTM4, WAPL, WARS2, WASL, WBP4, WDFY3, WDR26, WDR53, WDR54, WDR7, WDR91, WFDC1, WFS1, WIF1, WSCD2, WWC2, WWC3, XBP1, XCL1, XDH, XPO4, XPR1, XRCC5, XRN1, XYLT1, YAP1, YBX3, YPEL1, ZBTB11, ZBTB37, ZBTB41, ZBTB44, ZBTB7C, ZC3H12B, ZC3H12C, ZC3H12D, ZCCHC14, ZDHHC15, ZDHHC2, ZDHHC4, ZDHHC9, ZMYND11, ZNF106, ZNF142, ZNF143, ZNF319, ZNF366, ZNF385B, ZNF423, ZNF451, ZNF488, ZNF507, ZNF516, ZNF608, ZNF609, ZNF618, ZNF703, ZNF710, ZNF827, ZNRF3, ZP1, ZSWIM5, ZSWIM8, ZZEF1
